Paper: PMC3326600
Source: Rummagene, which extracts columns of genes from supplementary tables. Genes are given as human symbols even where the study used another organism, and not in the table's order.

Column: v1.xml-Table_1-Gene
Genes (37): IL1A, CXCL8, IFNG, STK11, CSF2, IL10RA, CX3CR1, CCR2, IL13, CCR5, IFNGR2, IL1B, MIF, IL4R, IL12B, CXCR2, ICAM1, LEPR, CTLA4, NOD2, IL10, FCGR2A, IL4, IL15RA, IL6, IL7R, IL12A, IL16, VCAM1, TGFBR1, TGFB1, SELE, CXCL12, IL5, IFNGR1, IL2, IL1RN

Column: v1.xml-Table_3-Gene
Genes (23): CX3CR1, IL4, IFNGR2, TGFBR1, CTLA4, CSF2, CXCL8, SELE, CCR2, STK11, IL12A, IL6, IL16, CCR5, FCGR2A, CXCR2, VCAM1, IFNGR1, MIF, IL5, IL7R, IL4R, IL10

Column: v1.xml-Table_4-Gene
Genes (23): IL10, TGFBR1, SELE, NOD2, IL4R, IL12B, MIF, IFNGR1, CCR2, IFNGR2, VCAM1, CTLA4, CSF2, IL12A, CXCR2, IL5, IL7R, CXCL8, CX3CR1, IL6, CCR5, FCGR2A, IL16
